Paper: PMC5438614
Source: Rummagene, which extracts columns of genes from supplementary tables. Genes are given as human symbols even where the study used another organism, and not in the table's order.

Column: oncotarget-08-27868.nxml--Gene
Caption: TRIzol reagent (Invitrogen) according to the manufacturer's instructions. SOX9, type II collagen, aggrecan, MMP3, MMP**1**  Sequences of primers used for quantitative real-time PCRForward (5′–3′)SOX9Type II collagenAggrecanMMP3MMP13ADAMTS4ADAMTS5Bcl-2U6β-actin
Genes (6): ADAMTS4, ADAMTS5, BCL2, MMP13, MMP3, SOX9
